Paper: PMC8020666 (part 8 of 8)
Gene lists read by software from the paper's tables and supplementary files (Rummagene). Names were converted to human gene symbols, whatever the organism studied; row order is not kept.

Column: pnas.2015855118.sd07.xlsx-ape_DE_NC24-Unnamed_1
Genes (451): ADD2, TMEM200A, CEP15, NEK11, PIK3IP1, REM2, WDR35, MAK, EPHB4, SYTL1, TCEAL4, LOXL2, PTPRU, ANKMY1, NAMPT, AOC1, NPTXR, ASB16, SLC5A9, PTPRK, PDCD4, MCTP1, SH2D3A, ZNF804A, CEP126, TECR, BEX3, TNFSF10, NDOR1, CARF, SEC22C, NODAL, MEI1, CHD2, MRPS5, EFCAB13, CCDC57, SLC5A6, DHTKD1, PCNP, TRPM6, PTPRD, TAF1D, ZMIZ1, ENTREP3, SP140, ZSCAN16, ABHD10, VWA7, DCK, TIMM8A, NOLC1, TAS2R14, ZNF354B, MAST4, RBP5, AMY2B, KIF19, BRICD5, ZNF211, INTS14, OSBPL3, HDAC7, CACNA1C, COL1A1, ESM1, NCLN, COL19A1, S1PR2, CCDC88B, VAMP1, THEM6, CACNG6, KRT2, BAG3, TRNT1, FBXO15, DISC1, PIDD1, EYA1, INO80E, RNF213, CACNA1I, FPGT-TNNI3K, GJB6, ADGRL1, ZNF44, GCH1, SLC20A2, CNEP1R1, PIM2, DUOX2, ADAM22, DYSF, FSIP2, EHMT1, USP43, SH3YL1, SULT2B1, ZNF839, CATSPER1, CDHR1, MCM7, FNTA, SIRT6, LRRC23, TRPV5, CBFA2T2, ANGPT4, FAM24B, RNPEP, TMPRSS3, PRKAA1, UBE2D1, KRT86, TIMD4, STK32C, C6orf163, ZFP69B, TMPRSS11B, AMOTL1, PRMT2, NEMP1, ASTL, AP1M2, CENPL, PEAK1, CEMIP, DOCK9, ZNF641, SNPH, AKAP12, USE1, SULT1B1, DKK3, PDE4DIP, METTL17, TTLL4, STAT1, PRPF38A, VEPH1, LRFN4, MTMR11, ARHGEF26, SRBD1, TNFRSF4, MIB2, C19orf84, APPBP2, ZNF639, CCDC92, SYNJ2, ADHFE1, USB1, LGALS2, CA13, HSPA1L, KIF2A, PCSK7, TRIM35, SPTLC1, THEM4, SHD, TOE1, TYK2, PHC2, SIDT1, PICK1, ZDHHC2, SERPINB8, PDXK, SLC4A8, ZNF496, XAF1, ATP5MK, UGT8, CDCP1, LONRF1, SLC49A3, CCDC146, PLS1, MFSD2A, CYB561D1, METTL8, FRMD3, ADAMTS1, MTHFS, NTN5, DICER1, COX15, CCDC81, LGR6, CDK10, RAB38, CARD8, CALCB, GCHFR, OXLD1, SNAI3, SNX20, CYGB, LRRN2, ADGRA3, GHRL, RNF157, EEF1D, IL32, MORC4, TMEM45A, JHY, PLEKHB1, IDS, TMEFF1, SPATA20, PKN3, KY, XRRA1, KRT5, ACOX1, TNNT1, SLC12A3, SYT2, CDC42EP1, PIK3C2A, ARHGEF9, GSDMB, SNAPC2, EFNA4, MRPL58, ZNF708, TBC1D32, P3H3, SLC13A4, CUZD1, L3HYPDH, DENND11, CDK5RAP3, SLC44A2, DGLUCY, CCDC170, MAMSTR, DLEC1, PPP1R3E, SUOX, HKDC1, PRKAR2A, NLRP1, MIMS1, MLH1, ACTL10, N4BP3, PRRT3, IL17C, PLIN5, SACK1F, TOGARAM2, STMN3, POLN, INSRR, CACHD1, C20orf96, SERINC2, GLB1L3, TRABD2A, SCO2, PABIR3, FAM168A, WNT1, C2orf92, ADGRB1, SARM1, OAZ2, SRP9, TAS2R5, BCR, LHX4, PCNX1, ADARB1, TNS4, OTOF, GALNT14, CTC1, NFKB2, FYN, SERPINF1, ITIH3, UBE3B, HPGD, MYL5, LMO7, LYSMD2, DNAAF1, RAPGEF4, TRMT1, MCAM, PHYKPL, CNKSR2, NREP, ICAM1, DUOX1, IARS2, TRIM66, RNF207, CDK3, PEX2, TFR2, TTC16, CRHBP, PRPF3, NOL3, RAPGEFL1, PNPLA1, CENPH, PRKCZ, ANKRD34B, SLCO4A1, LEPROTL1, RBP7, GALNT10, SIGLEC10, WASF1, PER2, CFAP58, CAMKK1, SUPT7L, LARGE2, H3C4, SERPINH1, AGPAT4, SPIRE2, ZGRF1, MINAR1, PDK3, ZNF397, KIF21A, LOXL1, CHGA, IL1A, GRID2IP, IGFN1, NICOL1, SGTB, RAB36, NSUN3, FCHSD2, PLIN4, AMIGO2, TTC9, VMP1, SERINC4, AQP3, TNFAIP3, SYNGAP1, C1QTNF3, NFE2L2, MMP24OS, CDHR3, FGFBP2, PRRT4, ADM, SEC23B, ACSL3, DLEU7, GBGT1, CYP11A1, IL13, NCMAP, CHL1, VXN, FPR2, GIMAP2, GABRR2, AOC3, CXCL9, C18orf32, CHKB, TBC1D4, JAM2, THAP1, HSD17B12, PKP4, ZNF786, CD300A, HOOK2, COLQ, PIWIL2, ZNF12, SCARF1, TEAD2, PRCD, INTS4, METTL4, HPS3, TMEM79, GEMIN4, RHBDF2, TRPV3, MSANTD3, OFD1, MKRN3, STARD10, CAMK1G, WNT10B, FGFR2, ZC3H3, SECTM1, ASIC3, N4BP2L2, LDHAL6A, PLEKHG7, ALKBH4, MAL, HSD17B1, SORCS3, IL18RAP, TRAF5, CCDC39, MCCC2, AVL9, ASTN2, ELAPOR1, TANC2, TCTN3, HSPH1, FAM199X, DDX27, COL24A1, FMNL3, PHLDB2, ARHGEF25, SPECC1, SNTA1, TOMM34, FXYD6, CUBN, FHIT, ARFIP1, AUH, TGM3, TXNDC12, ROPN1L, COQ7, FRAT1, RBM6, STX6, ABCB8, ENPP3, CD300E, TGM5, SPEF2, PACSIN1

Column: pnas.2015855118.sd07.xlsx-monkey_DE_NC24-List_of_Genes_up-regulated_in_AAMs_as_compared_to_apes_at_baseline_using_cells_tha_have_been_in_culture_with_no_treatment_for_24_hours
Genes (277): SCML4, BCAT2, ATXN7L1, RIOX2, NT5M, GNPDA2, MMD, AP1S1, AFAP1L2, HAX1, MINDY3, GRHL1, BPHL, ROR2, MOSPD3, NMNAT3, ERCC6L2, ABCG4, LAMA3, DCTN2, PLPP2, BCL7C, RXFP4, REEP5, LGMN, BLOC1S2, HSD17B8, ABHD17C, CLPTM1L, CPSF3, TP73, KCP, NCBP1, IL24, LCA5, PEBP1, RIBC1, ABHD14A, ZNF233, XPC, ADAMTSL5, DCAF8, LIN7B, TMEM95, CNP, HMOX2, NDUFA8, RTTN, DENND2A, C5orf63, THY1, FAM184B, MLXIP, HTR5A, SLC46A3, TEDC1, REEP3, FAH, RHOBTB1, BST2, FHL2, CD52, CHPF, NF2, C1QTNF1, SELP, HSD11B1L, CACNA1A, FER1L5, PDE6H, ALAS2, RASL10A, LYPD1, LRRIQ3, RHBDF1, PCCA, NOSTRIN, TESC, BMPR1B, ST3GAL4, SRI, HADH, CEP120, SMIM19, IQCC, KIT, SEMA3G, CEP19, MRPL13, CDKN2C, ABHD16A, AKNAD1, DIRAS2, CCNA2, FBXO33, SLC35A2, ULK2, CTSK, CD48, SLC22A17, MBP, ARPC1B, PYGB, RWDD2B, HOPX, UNC5D, EYA2, F10, MED20, PWWP3A, PPFIBP2, PARD3, BEND6, AIM2, NOX1, PDRG1, COG8, F5, C8orf58, DYNLRB2, PTPN22, SEH1L, PPP1R35, ROGDI, ZBED8, MAG, GIMAP8, GALE, ST7L, PTPA, KRT222, QARS1, KIAA1549L, DUS2, AASS, SLC35D2, FANCG, SEMA4A, GDF9, LGALS3BP, NCKAP1L, PDZRN3, CAT, POLE4, FAM53A, PRMT2IP, AGPS, TMT1A, ABHD6, PXMP4, CPLANE1, SNRNP25, GPR3, COMT, TMOD4, HHIPL1, GOT1, HBB, TRAF4, CDC25A, TXNRD1, SLC39A11, MTERF2, MMP10, RCOR2, DZIP3, NUDCD3, IL7, LRRC20, CDK2, ILKAP, EFCC1, RNASE4, HOXB7, NADK2, SLC2A8, FKBP3, RPS6KC1, IGF2BP3, CHST6, SLC25A27, SMG6, ESYT1, TAF6L, HSD17B6, SLC33A2, NFS1, PGBD1, COL11A1, EEF1AKMT1, TOX2, FBXW8, NKD2, ZNF311, B3GALNT1, CHRNB1, MAPRE2, ZNF568, THAP10, B3GLCT, FAM135A, AKIP1, MUC13, SFRP5, HJURP, ZNF219, C1GALT1C1L, FANCE, ZNF836, KBTBD8, SLC35G1, NDUFB7, ARV1, NELFB, FAXDC2, ANKRD46, RARB, FAM228B, NTHL1, PMVK, WRAP53, GRHL3, SYK, ATP13A1, PLD3, LGALS3, MRPL34, CEP70, ECRG4, ACTR8, SLC25A16, KIFC1, FMC1, GPBAR1, TEKT2, MAOA, ZBTB32, MAP3K14, DUSP23, PCDH1, DNAI3, TBC1D14, UQCRC1, HSPA12B, APOD, CEP112, CUL7, COX7A1, MYBPHL, CYB5A, PACC1, CPSF4, OCRL, PARS2, ACTL7A, APCDD1, MDM2, SYNGR4, PAQR9, RIC8A, SLC60A1, THSD1, SEPTIN3, INPP5F, LINGO1, SMIM7, SLC47A1, GLRB, ATP6V0E2, TM6SF1, WASL, CIMAP1A, TMEM25, MTCP1, FN1, MARCHF1, MIPEP

Column: pnas.2015855118.sd07.xlsx-monkey_DE_NC24-Unnamed_1
Genes (273): MAOA, CDK2, SFRP5, KBTBD8, PCDH1, HOXB7, F10, GNPDA2, ULK2, CEP19, HJURP, OCRL, PRMT2IP, SLC39A11, DUS2, TM6SF1, SMG6, CASP12, POLE4, BMPR1B, PARS2, CAT, FAM53A, RXFP4, SNRNP25, LCA5, C1QTNF1, INPP5F, ZNF233, LIN7B, REEP3, GPR3, ZNF311, PAQR9, IQCC, ACTR8, NKD2, NCKAP1L, SLC35D2, PGBD1, FBXW8, REEP5, TMEM95, CD52, APCDD1, FANCE, SYK, HMOX2, PDZRN3, TOX2, AKNAD1, CCNA2, THAP10, FANCG, PYGB, ROR2, CHPF, ALAS2, CD48, ATP6V0E2, HAX1, CEP120, SYNGR4, MTERF2, RASL10A, PRICKLE4, ATP13A1, NF2, COX7A1, UNC5D, CLPTM1L, APOD, BCAT2, FAM135A, ESYT1, MMD, DENND2A, MINDY3, C8orf58, PMVK, NADK2, RNASE4, NMNAT3, AKIP1, LAMA3, UQCRC1, COG8, IL7, DCAF8, SLC46A3, MTCP1, CDKN2C, HBB, FN1, PLPP2, AGPS, BEND6, HSD17B8, NELFB, COL11A1, BLOC1S2, PARD3, BST2, CNP, NDUFB7, EEF1AKMT1, LGALS3BP, ABCG4, NDUFA8, ILKAP, SEH1L, PCCA, CEP112, EYA2, CUL7, KIT, AASS, DUSP23, SRI, PPFIBP2, DZIP3, RIC8A, CHRNB1, BCL7C, FAM184B, RCOR2, MAG, FAM228B, C5orf63, ABHD16A, ACTL7A, CEP70, MBP, KIFC1, PXMP4, MOSPD3, HADH, NOX1, ECRG4, NT5M, SLC60A1, PTPA, NOSTRIN, NTHL1, PACC1, KRT222, RIBC1, TRAF4, PDE6H, SLC35G1, GALE, TESC, PDRG1, FER1L5, PPP1R35, THSD1, ADAMTSL5, ABHD17C, ST7L, TP73, LRRIQ3, B3GLCT, TEKT2, SLC2A8, COMT, MUC13, CDC25A, CPLANE1, EFCC1, SMIM19, DNAI3, TEDC1, CYB5A, FAXDC2, PTPN22, HOPX, DIRAS2, FHL2, ZNF219, FBXO33, SMIM7, IL24, RIOX2, GPBAR1, MAP3K14, ABHD14A, SCML4, CPSF4, SEMA4A, TBC1D14, TMT1A, ARPC1B, MLXIP, SLC25A27, SLC33A2, FAH, GRHL1, LGMN, CIMAP1A, ST3GAL4, ATXN7L1, WASL, ZBTB32, MRPL13, RHOBTB1, TAF6L, FKBP3, GDF9, HSD17B6, DCTN2, IGF2BP3, CPSF3, NUDCD3, HSD11B1L, SLC22A17, GLRB, MIPEP, SEMA3G, SELP, RARB, AFAP1L2, CTSK, F5, SLC35A2, RPS6KC1, SLC47A1, NFS1, HSPA12B, LYPD1, AIM2, ARV1, ZNF836, SLC25A16, HHIPL1, XPC, TMOD4, ZBED8, DYNLRB2, PLD3, AP1S1, CACNA1A, TMEM25, HTR5A, ZNF568, ROGDI, MDM2, ABHD6, ERCC6L2, MYBPHL, RHBDF1, ANKRD46, GRHL3, KCP, MRPL34, GIMAP8, CHST6, KIAA1549L, B3GALNT1, LGALS3, GOT1, MMP10, MAPRE2, TXNRD1, RTTN, RWDD2B, NCBP1, MED20, PEBP1, LINGO1, LRRC20, BPHL, WRAP53, THY1
